Gene lists read by software from the paper's tables and supplementary files (Rummagene). Names were converted to human gene symbols, whatever the organism studied; row order is not kept.

Genes (7): PLP1 SLC45A3 ABCC4 APOE GSTM4 SLC27A2 PTGS2
Column: jcav16p3450s1.pdf-0-Genes

Paper: PMC12374944
